Paper: PMC12236450
Source: Rummagene, which extracts columns of genes from supplementary tables. Genes are given as human symbols even where the study used another organism, and not in the table's order.

Column: v1.xml-Table_1-Gene
Genes (8): HAX1, ELANE, SRP54, EFL1, SLC37A4, CLPB, SBDS, G6PC3
